Paper: PMC5366858
Gene lists read by software from the paper's tables and supplementary files (Rummagene). Names were converted to human gene symbols, whatever the organism studied; row order is not kept.

Column: srep45081.nxml--Unnamed_0
Caption: respective P-values of all cytokines with BCVA and CMT on OCT are shown in **Table 3**  Correlation coefficients of cytokines with BCVA and CMT on OCTVEGFANG2FGFHGFIL8TIMP1TIMP2TNFα
Genes (5): CXCL8, HGF, TIMP1, TIMP2, VEGFA
